Gene lists read by software from the paper's tables and supplementary files (Rummagene). Names were converted to human gene symbols, whatever the organism studied; row order is not kept.

Genes (1088): ABCA8, ABCB1, ABCC2, ABCD2, ABCG2, ABCG5, ABCG8, ABHD6, ACADM, ACADSB, ACAP1, ACAT1, ACE, ACE2, ACHE, ACKR1, ACMSD, ACOT7, ACOX1, ACP3, ACSF2, ACVR2A, ADAM8, ADAMDEC1, ADGRE2, ADGRE3, ADGRE5, ADH4, ADI1, ADRM1, AEN, AGMO, AGPAT2, AGR2, AGT, AIM2, AK1, AKAP19, AKAP7, AKR1B15, ALDH1A3, ALDOB, ALYREF, ANK3, ANKRD22, ANKRD30BL, ANLN, ANO1, ANO5, ANTKMT, ANXA10, ANXA13, AP5Z1, APOA1, APOA4, APOB, APOBEC2, APOBEC3C, APOBEC3G, APOC2, APOC3, APOH, APOL1, APOL2, AQP10, AQP7, ARHGAP11A, ARHGAP4, ARHGDIA, ARHGEF39, ARID5A, ARSJ, AS3MT, ASAH2, ASB2, ASF1B, ASPA, ASPHD2, ATAD3A, ATAD3B, ATP13A2, ATP2A3, ATP5F1D, AUNIP, AURKA, AURKB, B3GNT6, B4GALNT3, B9D1, BANK1, BASP1, BATF, BATF2, BBLN, BCL2L12, BCL3, BDH2, BEND7, BEST4, BHLHA15, BICD1, BICDL1, BICDL2, BIRC3, BIRC5, BLVRA, BMAL2, BMF, BMP3, BMP6, BMP7, BMP8B, BPHL, BSCL2, BST1, BST2, BTNL8, BUB1, BUB1B, C11orf52, C12orf57, C16orf54, C17orf78, C19orf38, C1orf115, C2, C2CD4A, C3, C4BPB, C5, C5orf34, C8A, C8G, CA4, CA7, CA9, CAMK2N1, CAPG, CAPN13, CAPN15, CAPN6, CAPN8, CBR3, CCDC102B, CCDC124, CCDC170, CCDC69, CCDC88B, CCDC9, CCL11, CCL13, CCL18, CCL3, CCL4, CCL5, CCNA2, CCNB1, CCNB2, CCNF, CCR3, CD180, CD19, CD24, CD27, CD274, CD36, CD37, CD38, CD40, CD5, CD6, CD72, CD79A, CD79B, CDC20, CDC25B, CDC42EP1, CDC42EP5, CDC45, CDC6, CDCA2, CDCA5, CDCA8, CDK20, CDK2AP2, CDKN2B, CDKN3, CDT1, CEACAM18, CEACAM20, CEACAM5, CENPA, CENPE, CENPM, CENPW, CEP128, CEP55, CERCAM, CHAD, CHI3L1, CHLSN, CHN2, CHP2, CHRNA7, CHST12, CIART, CIB2, CIITA, CIMAP1B, CIP2A, CKAP2L, CKAP4, CKS2, CLC, CLDN1, CLEC12A, CLEC4F, CLIC6, CLNK, CLSPN, CLSTN2, CMTM7, CNN2, CNTN3, COL25A1, COL6A5, COPE, CORO1A, CORO1B, COXFA4L3, CPNE5, CR2, CRELD2, CRIP3, CROT, CRTAM, CRYM, CSF2RB, CSF3R, CSRNP3, CTHRC1, CTLA4, CTU2, CX3CL1, CXCL10, CXCL11, CXCL17, CXCL2, CXCL3, CXCL5, CXCL8, CXCL9, CXCR6, CXXC5, CYB5A, CYB5R2, CYBA, CYBRD1, CYP1A1, CYP2B6, CYP2C9, CYP2J2, CYP3A4, CYP3A5, CYP3A7, CYP4F2, CYTH4, DAPP1, DBN1, DDIAS, DDO, DDX39A, DEFA5, DEFA6, DEFB1, DEPDC7, DERL3, DGAT2, DHDH, DHRS7, DIRAS2, DIRAS3, DKK4, DLGAP5, DNASE1, DOK2, DPCD, DPM3, DPP10, DPP4, DPP7, DTYMK, DUOX2, DUS3L, DUSP4, E2F5, E2F7, E2F8, EAF2, EDN1, EDN3, EFNA1, EFNA2, ELL3, EMP3, ENPEP, ENPP3, ENPP5, ENPP7, EPB41L4A, EPHA2, EPHB3, EPHX1, EPHX2, EPS8L1, ERCC6L, ETV7, EXOSC4, F10, F11, F13B, F2RL2, FADS2, FADS6, FAM13A, FAM174C, FAM184A, FAM47E-STBD1, FAM81A, FAM89B, FASLG, FASN, FBP1, FBXL19, FBXO16, FBXO2, FCER1A, FCGR1A, FCGR2A, FCGR2B, FCGR2C, FCGR3A, FCGR3B, FCRL2, FCRL5, FCRL6, FEN1, FFAR2, FGF10, FGF7, FGFBP1, FGL2, FGR, FIBIN, FICD, FKBP11, FLVCR1, FLVCR2, FMNL1, FMO4, FMO5, FNTB, FOLH1, FOXM1, FPR1, G6PC1, GABARAPL1, GABRE, GALNT5, GATM, GBA3, GBP1, GBP4, GBP5, GCAT, GCLM, GCNT4, GDA, GDPD1, GDPD2, GGH, GIMD1, GINS4, GIPC1, GLCCI1, GLDC, GLP2R, GLS, GMPPB, GMPR, GNAT3, GNG7, GNLY, GPR15, GPR68, GPT2, GRAMD1B, GRAMD1C, GREM1, GSDME, GSTA1, GSTA2, GSTM5, GTSE1, GUCA2A, GUCA2B, GUK1, GZMB, GZMH, H1-5, H2AC11, H2AC12, H2AC13, H2AC14, H2AC15, H2AC16, H2AC17, H2AC18, H2AC19, H2AC21, H2AC25, H2AC4, H2AC6, H2AC7, H2AC8, H2AX, H2BC10, H2BC11, H2BC13, H2BC14, H2BC15, H2BC17, H2BC18, H2BC26, H2BC4, H2BC6, H2BC7, H2BC9, H3C1, H3C10, H3C11, H3C12, H3C13, H3C14, H3C15, H3C2, H3C3, H3C4, H3C7, H3C8, H4C1, H4C11, H4C12, H4C13, H4C14, H4C15, H4C16, H4C9, HACL1, HADHB, HASPIN, HBB, HCFC1, HCST, HELZ2, HGD, HGF, HJURP, HK1, HK2, HLA-B, HLA-E, HLA-F, HLF, HMGA1, HMGCS2, HMMR, HS3ST1, HSD17B11, HSD17B2, HSD17B3, HSPBP1, HTR4, HYOU1, ICAM1, IDH2, IDO1, IER3, IFI27, IFI27L2, IFI30, IFI35, IFI44, IFITM1, IFITM2, IFITM3, IFNG, IGFBP3, IGFBP5, IGFLR1, IGLL5, IGSF23, IGSF9, IKZF2, IKZF3, IL12RB1, IL1B, IL1R2, IL1RN, IL21R, IL2RA, IL2RB, IL32, IMPDH1, INCENP, IQGAP3, IRF1, IRF4, IRF7, IRF9, ISG15, ISG20, ITGAL, ITGAX, ITGB2, ITIH5, ITLN2, ITM2C, IYD, JAK2, JAK3, JCHAIN, JUNB, KCNA3, KCNJ13, KCNJ16, KCNK10, KCNN3, KCNN4, KCTD17, KDM8, KIF11, KIF14, KIF18A, KIF18B, KIF19, KIF20A, KIF21B, KIF2C, KIFC1, KL, KLHL13, KLHL6, KLK12, KLKB1, KLRC2, KLRC3, KLRC4, KLRD1, KPNA2, KRT19, KRT8, KYNU, L1TD1, LAIR2, LAMP3, LAX1, LCN2, LCT, LDHC, LEAP2, LEF1, LGALS2, LGALS9, LGALS9B, LGALS9C, LIAT1, LILRA5, LILRB1, LILRB2, LILRB4, LIME1, LIMK1, LIPA, LIPH, LMF2, LMNB2, LMO4, LPCAT1, LPL, LRAT, LRG1, LRP8, LSAMP, LSP1, LSS, LY6E, LY9, LY96, LYPD8, MAB21L4, MAD2L1, MADCAM1, MAF, MANEAL, MANF, MAOA, MAOB, MAP1LC3B2, MAP4K1, MARCHF3, MATN2, MCM10, MCRIP1, ME1, MED12L, MEF2B, MEI1, MELK, MEP1A, MEP1B, MFAP2, MFSD12, MGAM, MGMT, MIA2, MIDN, MIF, MKI67, MLXIPL, MME, MMP1, MMP10, MMP12, MMP3, MMP9, MNDA, MPV17L2, MRO, MRPL4, MRPL41, MRPL53, MS4A1, MS4A10, MS4A8, MSI2, MT1A, MT1F, MT1H, MTARC2, MTFR2, MUC1, MUC2, MUC5AC, MVD, MYBL2, MYEOV, MYL4, MYO1F, MYO1G, MYO7A, MYOF, MYOM1, MZB1, NAA38, NAALADL1, NACC1, NCALD, NCAPG, NCAPH, NCDN, NCF1, NCF2, NCF4, NCMAP, NCOA4, NDN, NDUFA11, NDUFB7, NDUFC2-KCTD14, NDUFS8, NELL2, NETO2, NEXN, NKG7, NLRC5, NLRP2, NNMT, NOCT, NOD2, NOS2, NPM3, NPY, NR1I3, NRG1, NT5DC2, NT5E, NTS, NUDT1, NUGGC, NUP210, OAS2, OAS3, OASL, OAT, ORAI2, ORC6, OSBP2, OXCT1, P2RX5, PAG1, PANK3, PAPSS2, PAQR4, PAQR7, PARM1, PARP9, PBK, PBLD, PCK1, PCSK9, PDIA4, PDK4, PDPN, PDZK1, PDZK1IP1, PFKFB4, PHEX, PHLPP2, PI3, PIEZO1, PIF1, PIGQ, PIM2, PIMREG, PITPNM1, PIWIL2, PKIB, PKLR, PLA2G2A, PLA2G4C, PLA2G7, PLAAT4, PLAUR, PLCD3, PLCXD1, PLEC, PLEKHF1, PLIN2, PLK1, PLOD2, PLP2, PML, PNLIPRP2, PNOC, POLD1, POLR2L, POLR3K, PON3, POTEI, POTEJ, POU2AF1, PPARGC1A, PPP1R16B, PPP1R1A, PPP1R36, PRDM1, PRF1, PRKAB2, PRKD1, PRKG2, PRKN, PRMT2IP, PRODH, PRR11, PRR16, PRR5L, PRXL2A, PSAT1, PSMB10, PSMB9, PTCH2, PTGFR, PTGIS, PTGR1, PTPN7, PTPRCAP, PTPRO, PTPRS, PUS1, PYCR1, PYCR3, RAB11B, RAB17, RAB39B, RAB3B, RAC2, RBP1, RBP2, REC8, REG4, RELT, RETNLB, RETSAT, REX1BD, RGN, RGS16, RHBDF2, RHOBTB2, RHOF, RIMKLB, RIPK2, RIPOR2, RNF145, RNF166, RPL39L, RPUSD1, RRM2, RSAD2, RUBCNL, RUMY1, RUMY2, RUNDC3B, RUNX2, RUNX3, RUVBL2, S100A11, S100A8, S100A9, S100G, S100P, SAA1, SAA2, SACK1D, SAMD9L, SAPCD2, SAT2, SBNO2, SCAMP5, SCIN, SCN3B, SCTR, SDF2L1, SDR16C5, SEC14L2, SELENOM, SELENOP, SELL, SELPLG, SEMA3D, SEMA4A, SEMA4D, SEMA5A, SEMA6C, SEMA7A, SERP2, SERPINB9, SERPING1, SETD9, SFN, SFRP1, SFXN3, SGO2, SGTA, SH2D1B, SH3BGRL3, SHBG, SHCBP1, SHISAL1, SI, SIRPG, SIRT4, SIRT6, SIT1, SKA1, SLAMF6, SLAMF7, SLC10A2, SLC13A2, SLC15A1, SLC15A3, SLC16A10, SLC16A14, SLC17A4, SLC17A8, SLC17A9, SLC19A1, SLC1A1, SLC1A4, SLC1A5, SLC1A7, SLC22A3, SLC22A4, SLC22A5, SLC23A1, SLC25A15, SLC25A22, SLC26A3, SLC28A1, SLC28A2, SLC29A2, SLC2A1, SLC2A12, SLC2A2, SLC2A5, SLC2A9, SLC35G1, SLC38A12, SLC38A5, SLC39A4, SLC3A1, SLC44A5, SLC45A3, SLC46A1, SLC47A1, SLC4A4, SLC52A2, SLC52A3, SLC5A1, SLC5A11, SLC5A12, SLC5A4, SLC5A9, SLC6A12, SLC6A14, SLC6A4, SLC7A11, SLC7A5, SLC7A7, SLC9A7, SLC9B2, SLCO4A1, SLFN11, SLPI, SMIM5, SMLR1, SMOC2, SMPDL3A, SOAT2, SOCS3, SORD, SOWAHA, SP140, SP2, SP6, SPA17, SPAG4, SPAG5, SPC24, SPI1, SPINDOC, SPINK1, SPINK4, SPON2, SRM, SSBP4, SSR4, SSX2IP, ST3GAL5, ST6GAL1, ST6GALNAC4, STAP1, STARD5, STAT1, STBD1, STK40, STX11, SULT1B1, SULT2A1, SUSD2, SUSD3, SYCP2, SYTL1, SYVN1, TACC3, TACSTD2, TAP1, TAP2, TAPBP, TBC1D10C, TCF19, TCIRG1, TENT5C, TESC, TFEB, TFF1, TFPI2, TFRC, TGM2, THRB, THSD4, TIFAB, TIGIT, TIMP1, TK1, TLR8, TM4SF20, TM4SF4, TM4SF5, TMED9, TMEM154, TMEM163, TMEM198, TMEM229A, TMEM236, TMEM25, TMEM54, TMIGD2, TMPRSS15, TNFAIP6, TNFRSF13B, TNFRSF17, TNFSF13B, TNFSF15, TNIP3, TNK2, TNS4, TOMM40, TOR4A, TP53I11, TPSD1, TPTE2, TPX2, TRABD, TREH, TRHDE, TRIM31, TRIM40, TRIM69, TRIP13, TRIP6, TROAP, TRPM6, TRPV3, TSHZ1, TSPAN1, TSPAN18, TSPO, TSSC4, TTC36, TTC39A, TUSC3, TXNDC5, TYMP, TYMS, UBD, UBE2C, UBE2L6, UBE2S, UBXN11, UGT1A1, UGT1A10, UGT1A3, UGT1A4, UGT1A5, UGT1A6, UGT1A9, UGT2A3, UGT2B15, UGT2B17, UGT2B7, UHRF1, UNC13D, UNC5D, UNC93A, UPB1, USP18, VNN1, VNN2, VPS35, VSIG1, VSIG10, WARS1, WDR49, WNT10A, WNT3, XPNPEP2, XRCC3, XRCC4, YIF1B, ZAP70, ZBP1, ZC3H12A, ZNF215, ZNF703, ZNRD2, ZWINT, ZYX
Column: 18_2018_2898_MOESM4_ESM.xlsx-ESM_4-Unnamed_6
Caption: Online Resource 4 The 1177 significantly differentially expressed genes found when comparing RNA sequencing results from study subjects with active celiac disease (Marsh 3, group M3, Table 1) with RNA sequencing results from study subjects without a celiac disease diagnosis (Marsh grade 0, group M0, Table 1) using one-way analysis of variance in Partek Genomics Suite (Partek Incorporated, St. Louis, MO) (XLSX 116 kb)

Genes (31): ACE, APOB, APOC3, ASAH2, CAPN8, CD36, CXCL10, CXCL11, CXCL9, EIF2B1, FCGR3A, GBP5, IFI27, IFNG, LCN2, LPL, LRAT, MMP12, MMP3, PCK1, PIWIL2, S100A9, SLC6A14, SOAT2, TFF1, TNFRSF9, UBD, UGT1A4, UPB1, VNN1, ZFR
Column: 18_2018_2898_MOESM1_ESM.xlsx-ESM_1-Unnamed_1
Caption: Online Resource 1 Pre-designed gene expression assays were used to detect expression of selected genes by real-time polymerase chain reaction (PCR) (XLSX 14 kb)

Paper: PMC6208765
